Source: Rummagene, which extracts columns of genes from supplementary tables. Genes are given as human symbols even where the study used another organism, and not in the table's order.

Genes (19): ASAP1, CD14, IFNG, IL10, IL1B, IRAK2, MR1, SLC11A1, TIRAP, TLR1, TLR10, TLR2, TLR4, TLR6, TLR9, TNF, TOLLIP, TRAF6, VDR
Column: sj-xlsx-3-ini-10.1177_17534259211029996.xlsx-Sheet1-Supplemental_Table_S3_Logistic_regression_on_SNP_SNP_interactions_Only_associations_with_a_nominal_p-value_0_05_are_shown
Caption: sj-xlsx-3-ini-10.1177_17534259211029996 - Supplemental material for Synergistic effect of genetic polymorphisms in TLR6 and TLR10 genes on the risk of pulmonary tuberculosis in a Moldavian population  Click here for additional data file

Genes (16): ASAP1, CD14, IFNG, IRAK1, IRAK2, TLR1, TLR10, TLR2, TLR4, TLR6, TLR7, TLR8, TLR9, TOLLIP, TRAF6, VDR
Column: sj-xlsx-3-ini-10.1177_17534259211029996.xlsx-Sheet1-Unnamed_2

Paper: PMC8419295
